Paper: PMC7937330
Gene lists read by software from the paper's tables and supplementary files (Rummagene). Names were converted to human gene symbols, whatever the organism studied; row order is not kept.

Column: mmc12.xlsx-1_Acu_v_s_HC_of_PBMC-leadingEdge
Caption: All of the gene signature list for GSEA Pathway enrichment analysis was provided in **Table S3**  Table S3GSEA gene signature of PBMC and cell subtypes
Genes (5): ITGB1, ANXA1, CCL5, ITGB2, S100A4

Column: mmc12.xlsx-2_Sta_v_s_HC_of_PBMC-leadingEdge
Caption: All of the gene signature list for GSEA Pathway enrichment analysis was provided in **Table S3**  Table S3GSEA gene signature of PBMC and cell subtypes
Genes (17): VCAN, GAPDH, CTSS, CD14, LGALS1, FTL, TKT, S100A9, CCL5, CD63, S100A11, S100A4, NPM1, ANXA1, SAT1, ID2, COX7B

Column: mmc12.xlsx-3_Rec_v_s_HC_of_PBMC-leadingEdge
Caption: All of the gene signature list for GSEA Pathway enrichment analysis was provided in **Table S3**  Table S3GSEA gene signature of PBMC and cell subtypes
Genes (22): S100A4, CEBPB, ID2, ETS2, AKAP13, NFKBIA, NPM1, ANXA1, TKT, SAT1, IFITM3, S100A9, CD63, VCAN, THBS1, SDCBP, CXCR4, DUSP1, CTSS, NAMPT, ACSL1, FKBP5

Column: mmc12.xlsx-4_Rec_v_s_sta_of_PBMC-leadingEdge
Caption: All of the gene signature list for GSEA Pathway enrichment analysis was provided in **Table S3**  Table S3GSEA gene signature of PBMC and cell subtypes
Genes (13): DUSP1, AKAP13, CTSS, IFITM3, NAMPT, SDCBP, MAPK1, S100A9, FKBP5, CXCR4, THBS1, MT2A, FOS

Column: mmc12.xlsx-6_Sta_v_s_HC_of_TNK-leadingEdge
Caption: All of the gene signature list for GSEA Pathway enrichment analysis was provided in **Table S3**  Table S3GSEA gene signature of PBMC and cell subtypes
Genes (5): S100A4, CXCR4, CCL5, TCF7, LGALS1

Column: mmc12.xlsx-7_Rec_v_s_HC_of_TNK-leadingEdge
Caption: All of the gene signature list for GSEA Pathway enrichment analysis was provided in **Table S3**  Table S3GSEA gene signature of PBMC and cell subtypes
Genes (7): AKAP13, FKBP5, TNFAIP3, CCL5, RNF19A, CXCR4, TXNIP

Column: mmc12.xlsx-9_Rec_v_s_Sta_of_TNK-leadingEdge
Caption: All of the gene signature list for GSEA Pathway enrichment analysis was provided in **Table S3**  Table S3GSEA gene signature of PBMC and cell subtypes
Genes (9): DUSP2, CCL5, ETS1, AKAP13, CELF2, ATRX, KLF3, TXNIP, FKBP5

Column: mmc12.xlsx-14_Acu_v_s_HC_of_B_cells-leadingEdge
Caption: All of the gene signature list for GSEA Pathway enrichment analysis was provided in **Table S3**  Table S3GSEA gene signature of PBMC and cell subtypes
Genes (5): CD79A, HMGB2, HSP90B1, ACTB, HLA-C

Column: mmc12.xlsx-15_Sta_v_s_HC_of_B_cells-leadingEdge
Caption: All of the gene signature list for GSEA Pathway enrichment analysis was provided in **Table S3**  Table S3GSEA gene signature of PBMC and cell subtypes
Genes (7): TXN, ACTB, CD74, HSP90B1, EIF1AX, UQCRH, LGALS1

Column: mmc12.xlsx-16_Rec_v_s_HC_of_B_cells-leadingEdge
Caption: All of the gene signature list for GSEA Pathway enrichment analysis was provided in **Table S3**  Table S3GSEA gene signature of PBMC and cell subtypes
Genes (9): TXNIP, NFKBIA, LTB, DUSP1, RNF19A, CXCR4, NAP1L1, HERPUD1, FLNA

Column: mmc12.xlsx-17_Rec_v_s_Sta_of_B_cells-leadingEdge
Caption: All of the gene signature list for GSEA Pathway enrichment analysis was provided in **Table S3**  Table S3GSEA gene signature of PBMC and cell subtypes
Genes (5): CD74, AKAP13, DUSP1, KLF2, TXNIP
